Paper: PMC12606009
Source: Rummagene, which extracts columns of genes from supplementary tables. Genes are given as human symbols even where the study used another organism, and not in the table's order.

Column: main.nxml-Table_2-Ligand
Genes (25): C4B KRT24 KRT31 C4A RLN2 KRT15 PLS3 C8G KRT32 SAP18 SAA1 CP KRT75 KRT18 IFNE NAMPT GPX3 KRT7 CFD FKBP1A KRT3 CTSV GOLGA8Q KRT14 KLHL40
